Gene lists read by software from the paper's tables and supplementary files (Rummagene). Names were converted to human gene symbols, whatever the organism studied; row order is not kept.

Genes (476): BLK MTARC2 STK33 PDS5B M6PR TNRC18 NOP53 C3orf38 ACOT9 MYO1G SYMPK FCER2 RAB10 LRRK2 ATF7IP2 CD46 ZNF117 LSP1 ZNF91 SRP9 NUMA1 DDA1 PRDM15 ZNF318 PKHD1L1 BCL2 DNAJC11 TRAF5 RBM39 NNT HLA-DRA PWWP3A UPRT HLA-DQA2 FZD6 ARID3A NUP43 KDM1B ADAR SNX5 PIGX IRF4 CLNK MECP2 METTL13 LAMP1 DENND11 NUCB1 LINS1 BRWD3 HNRNPD ABHD4 UBAP2L TRIM69 ITM2A PRDX5 TNIP1 SP140 UBC B4GALT5 SGTB LRP5 GLS PRKAR1B ATG14 SP1 MROH1 GGA2 STK17B EXOG ZNF180 CD82 EIF5B MR1 LRCH1 APOBEC3H HECTD3 LETM1 RIF1 RPS20 CUX1 FADS2 APOOL CD53 PPP6R1 TTI2 SGPL1 CR2 PLCG1 DNMT1 GART AEN ANAPC2 ZWINT GUCD1 INTS11 GPR153 PFKFB3 SDHAF4 TOX4 IKZF2 SCARB1 WDR44 PEX26 NFKB2 SCYL3 NVL COX7B SEPTIN6 KCNAB2 SLC35E2B HEATR1 SKIL CTSH EIF2S3B GPD2 HPS4 CTSZ NUDT18 SNAPC3 FLYWCH1 RPF2 TMED8 CCHCR1 ASCL1 TLE5 ZNF714 CRYBG1 ABCA7 LCP1 UHRF1 MRPS21 SORL1 PPP5C ZNF148 LGALS8 SRGN TOP1MT UGDH VPS28 RBM41 TOPBP1 SNAPC1 INTS7 TMEM131 SPTLC2 SYNE2 BPNT1 EML4 DUSP16 DGLUCY BTK GTPBP6 TNFSF10 BRI3BP ASB2 ISG20L2 PRDM2 OGA PRAG1 EPSTI1 CCDC88C PPIA CCDC125 RAB11B MT1E CHL1 SLC17A9 YTHDC2 AKAP17A GRK3 PHF19 RRP36 ZNF155 CDC123 AGFG1 POLR3F DNAJA3 WNK1 KNL1 SH3RF1 SLAMF7 ORC2 PEG10 TEP1 APOL1 RPS6KA3 TASL AKAP11 ATG16L1 CRYZ CEP20 BNIP3 EXOSC10 XIAP TRIM56 RAB2B PRRC1 AKIRIN1 PIKFYVE CLEC17A ATAD3B PRR12 CD70 RPL7L1 PITPNM1 HLA-C SLC37A1 CD226 ZNF813 MRTO4 PTPN22 ZNF718 RAB29 NFKBIE MANBA NCLN PPP1R14B MPEG1 POU2F1 GOLGA3 FAM111A MAFF SLC38A1 LSS DOK3 RPP14 HSPA1A HMGN4 CCL28 KHNYN SLC7A1 PDIA6 ARL5B GPCPD1 HLA-DRB1 TRAPPC13 CDK11B ZNF701 NKAPD1 PSMD13 GBP1 PML ZCCHC2 REV1 LY6E CDC42BPA GTPBP2 LYRM7 KIF14 NSUN5 HLA-DRB5 TRAPPC2 PTK2B DTD1 C1orf115 CHLSN ABHD17B SRRM2 ACCS MAVS RABGAP1 USP34 CCDC50 HLA-DMB RIPK1 CFLAR SLAMF1 SPDL1 MRPL32 RCHY1 EIF4EBP2 SEC22A E4F1 CD2AP TAB3 ERICH1 ADRM1 CCSER1 PAFAH1B2 CDKN1B RAB1A PDHX ATRX RYBP MRPL18 EIF2AK2 DNAJB6 SHARPIN SDE2 DAZAP2 PKN2 MYH9 CCDC77 ST3GAL1 HDGF ODF2L PADI2 TMEM154 RTL8A INTS8 BUD23 LMNB2 U2AF2 PARP15 STK24 SLC25A36 UBXN7 BCAS4 ATP5MC3 ADAM8 POU2AF1 LZTS2 INTS6L WDR91 WDR18 IQSEC1 CANX FNBP1 ARPP19 LGMN TPCN1 AXIN1 WBP1L DUSP5 TLE3 SPRY2 PAX5 CHKA ATXN7L3B PLEKHB2 TRAPPC6B APOL2 GNL3 EEF1A1 PSMB7 IGF2R ACTR2 BMF HMGB1 LARS2 HLA-DOA URB1 SH3GLB2 IMP3 CLIP2 PDK3 KDM4B ALKBH3 MFN1 CCDC69 CLEC2D LPCAT1 NINJ1 UGGT1 INPP1 HLA-A RRAS PPP1R11 PSD4 DAP3 UBR1 SMC2 IQCB1 MTG2 MACF1 SERPINB10 ACTN4 XRCC2 IKZF3 HUWE1 PGGHG GPR174 PNMA8A RETREG2 DTX3L DHX9 KIAA0040 ABHD12 TRIO STYXL1 TRIP10 RASSF2 MGAT5 SEPHS1 DDX51 FBXW2 IL10RA PGRMC1 LENG1 APBB1IP EIF4G1 PRRC2C VCL TMEM156 MCPH1 HLA-G PPIL2 GPN1 STK38L SIPA1L1 ZNF138 PIM2 ARFGEF2 ZNF609 CRACR2A HMG20B MORF4L2 TLN1 KIF22 ACTR1B CD22 GLYR1 LYN AIFM2 OSBPL2 PACSIN2 SETX SDHB EXOSC9 PLIN3 PGAM5 COL5A1 KLK1 CHPF TTLL12 ATF7IP RICTOR SGPP2 TNPO1 SLC20A2 CEP97 ARL10 ERI1 SLC9A6 SUFU IL6R NDUFS1 RBM47 HLA-DQB1 USP45 UBE2G2 C11orf68 KLHL23 POLR2E PDGFA MYBL2 NIPAL3 ZFAND5 FURIN GPATCH2L PLD3 FKBP5 ZDHHC14 NAALADL2 SH3BP2 ZNF195 MFN2 NISCH CHIC1 MUC13 PJA2 VPS8 CHMP3 RAPGEF1 RBM3 MED20 GLO1 SLC44A2 CMPK1 SAMSN1 DUS1L TMED2 POFUT4 SKA3 PIP4K2A
Column: Table_8.xlsx-Dataset_S4A-Homokaryotypic_twins_pair_4

Genes (528): DDX41 NAIF1 OPA3 TMEM156 ARHGEF7 FAM174C ERLIN1 SIPA1L3 LCP1 KDM6B PIEZO1 UBR3 ACTG1 AP3D1 ZDHHC7 DAPK1 STIL ZNF318 BLVRA SNX22 HLA-DRB5 PTPA SLC25A43 ERCC2 DCAKD URB1 ANAPC5 TNFSF9 PARP15 HLA-G EFR3A RPL27A ZNF543 FUS ZNF717 RPL28 ANO9 CFDP1 ANKRD46 ABHD6 MAX TRAK1 CD70 HLA-DRA UBXN2A SLC9D1 RTCA NAPEPLD SUMF2 ASB7 LAX1 FAM111A PFKL NSD1 MBD3 PSME3IP1 CTNNAL1 HLA-DMB KIF13B INPP5B HADH IDH3A HLA-F ARL5B RBM19 RPS6KA1 JRK ACER3 EIPR1 ALKBH3 TMEM263 LYRM7 SLC38A1 SLC35F5 KAT7 OGDH CHCHD2 PABIR3 MAP1LC3B2 PURB SERPINB9 TMEM41B ANKRD10 DENND3 PTPN6 RRP12 CUX1 STK24 ACP2 PPIG CDCA7 NTPCR LAPTM4B ANKRD16 DHTKD1 CCDC167 FOXJ3 IGHMBP2 POLR2E VDAC2 FNBP1 NBAS SIN3B ZNF75D ZNF117 BIRC3 SPPL2B CKAP2L TFG MT-ATP6 SIPA1 PLS3 SND1 ZFAND5 CGAS IQSEC1 STXBP4 USP49 SELENOI SNX8 NDUFV3 PIK3C2A MZT1 FRG1 ITGAM MAEA SRP14 SGMS1 SFT2D2 PIDD1 BAZ1A R3HCC1L TRIM69 UBE2G2 MRE11 UTP20 ITM2A ZHX2 WDR18 ARHGAP45 HCLS1 PAFAH1B1 FCER2 HLA-DQA2 DVL2 CTSZ GOLGA7 MKRN2 DBR1 VANGL1 GEMIN5 GNGT2 CAP1 CBR4 HELB ENOSF1 DALRD3 CD53 BCAS4 ZNF284 ZNF44 EARS2 EIF4G3 CYREN HLA-DQB1 PKHD1L1 AFF1 TFAM ANKH CIAO2A ST6GALNAC4 ACTR2 PLEC PSMA7 GNPDA1 ZBTB33 DNHD1 DOCK11 DDX6 MLXIP CRKL GOT2 BCR RAB2B MAVS NOL9 SYNE2 RIF1 RHBDF2 EEF2 RMI2 ENO3 LINS1 PSMG4 TLN1 PRKD3 SRP9 ABCC4 MAGED2 TBC1D17 CCDC88B CALM1 BLOC1S2 MAP3K4 CELF2 ULK2 IRF7 SLC37A2 PDLIM1 NAT9 HLA-A MIEF1 PRKRIP1 TMED3 SMIM20 KRI1 ZCCHC7 GRK6 UROD DHX9 POU2AF1 RRAGC CEP85L R3HCC1 YRDC ARL5A SEC14L1 ZMYND11 ISG20 MPG SLC16A7 PPFIBP1 BUB1B ZNF83 SUCLG2 PAK2 METTL8 RSL1D1 RPL21 H2AZ2 PTBP3 TTC5 VOPP1 AP3S2 TRAF3IP3 NSDHL C1GALT1 CD46 LUZP1 FAF2 BCL2 AGPAT5 PIK3CD MYH9 H1-2 ZNF708 ZNF28 TARS2 ENDOD1 TMEM192 GPR157 GATA3 PIP5K1C SRSF10 YJU2B MT-ND4 RCN1 MDH2 HLA-DQB2 PAX5 SEPTIN9 TRIM14 PIM2 INTS4 ABCA5 HLA-DRB1 CEP83 SH3TC1 ATOSA GSPT1 THAP7 ATP2A3 CD226 SFI1 CYTH1 UGT8 RAB11FIP4 FAM194C RCC2 TMX1 CFLAR OGA ZKSCAN2 POMT1 RBM26 NAA30 CD80 TM2D3 ACAP2 GPBP1 MYCBP2 ASAH1 LRRC25 MT-ND5 MRPL10 CD2AP UBAC1 TMPO HMGN1 GMPPB ZMAT3 PARP1 POU2F1 SRSF4 LATS1 HNRNPM SBNO1 RCC1L VPS41 CPSF7 MPC1 QSOX2 TAF1C AEN SAP18 PHF6 SLC38A7 SPG21 MFSD12 MRPS27 ARPP19 RFX3 FLNB COMT ABL2 ZBTB22 PLCL2 GCN1 NOL6 POLR2A TNPO1 CCDC57 GOLGA8A KDM2A MDM4 SMG5 ZC3HAV1 PARVG PRRC2A TMED8 ARID3A HMGA1 PTTG1IP EDA2R CNDP2 HMGB1 SLC35C1 TMC8 VPS35 ADAM15 ZNF195 NCBP2 GTPBP6 ZSWIM1 DKC1 XAF1 MMD LY6E DNAJC10 PCNT CLUH GSDMB CLEC17A GPI MT-CYB HLA-DOA SERBP1 ZNF81 CRYBG1 CYTH4 FNDC3B MYL12B NCBP3 ABHD17B MKI67 ASB2 MEF2A ALKBH5 BTLA IREB2 CCNY DUSP4 ITPKB GSE1 EXOC3 DYNC2I2 TSPAN3 RPS2 SCARB1 ADCY3 DCP2 WWC3 ZNF436 HIBCH FAABTP MGLL PHF7 EIF2AK4 ACLY WDR46 AZIN1 DNAJC18 HLA-DQA1 U2AF2 DUSP22 TNRC18 EDEM1 RPL27 CAMTA2 MTMR6 HP1BP3 SHLD1 GLRX5 TMEM154 ZDBF2 SNAPC3 SLC7A1 ADAM8 NRDC PRELID3A PIKFYVE KIFAP3 DDX60L PDIA6 MFN1 PPP1R14B TIMM50 HLA-B NAF1 MELTF UBXN7 LIMK2 HEG1 CD22 ERAP1 TP53 PEX26 UTP25 ARAP1 SFT2D1 LRP10 LAMTOR4 ZDHHC9 NAXE ITPRID2 PRKX MROH5 PTEN PSMB4 HLA-C SNX1 NCOR2 RILPL2 SPAG1 RPS27A TRIM44 PDZD8 STK17B RHOBTB2 ANKRD13D UBR1 RNF187 GOLGA3 NUDT21 LY96 NEFH YIPF1 ABHD12 ADCK1 UBC GATD1 VHL COX4I1 HMGCS1 PIEZO2 AKNA WASHC4 AKAP13 MTRF1L POR NUP43 PRMT2IP ATF6 DDR2 MFSD2A HGSNAT METTL13 LRRC28 GPATCH2L CNN2 TMEM245 APOOL DENND1A SKA3 NBDY NVL SLC30A9 RRP1 XPO7 KATNA1 SLAMF1 RER1 ZC3H12D MX1 ZNF714 LHFPL3 CAPNS1 KHDC4 KATNBL1 POLR2L STK4 ICAM3 GNPDA2 CMPK1 DNAJB6 EPM2A PRAG1 MRPL39
Column: Table_8.xlsx-Dataset_S4A-Homokaryotypic_twins_pair_5

Genes (521): PLIN2 SAMD4A CRYZ ZNF326 MTCH1 TAOK2 OPA3 SLC25A37 ASH1L POLR2J RPL7L1 EPSTI1 LILRB1 ADAM8 ZNF714 HLA-DRA SRP14 ZNF117 TMED3 ARHGAP1 ZFR DTX3L GOLGA8A ABHD12 SPATA20 SRP9 ZNF138 MICB SMARCAD1 GON4L RACGAP1 ATP11A MAX NIPA1 SET PAFAH1B1 SLC15A2 HNRNPM ACTR2 TMCC1 DFFA RBM18 METTL13 DTL TMEM254 POGK CHST11 TMEM94 NEDD1 SERBP1 CIITA NSUN4 TRAF1 CHL1 RBM5 PIP5K1A EHBP1L1 PDE6D SGTB PRMT2 SFT2D1 WAPL MRPS10 VPS41 GTPBP6 SIDT2 PPIL2 MEN1 TEP1 HLA-DRB1 C19orf12 CD2AP CLEC2D MX1 FAM193B POMT1 SF3B3 KCTD3 SNX30 SCO1 NCLN DENND10 CTU2 TNFSF10 RESF1 ZBTB22 UGCG SLU7 PSME3IP1 HIVEP3 HDGF ARHGEF7 PREX1 YTHDC2 DPP7 TOMM20 ADIPOR2 ATR BORCS5 DENND11 PAX5 ARPC2 CCDC14 CTDP1 IVD HNRNPA3 BRIP1 RPN1 ID3 ORC2 CD300A KLK1 TNKS SON HCLS1 LUZP1 AARS1 SFI1 HLA-DQA1 TFAM TTF1 LAMP3 HNRNPDL ANKRD16 HEXB CCL22 NLRC5 ZNF141 PARVB PPIA H1-0 SH3TC1 MOSPD1 SNX8 HMGCL TMOD3 FOSL2 HSP90AA1 NDUFS4 HK2 IKZF3 UVSSA C20orf96 RASSF2 LRP5 ZNF724 MTG2 GOLT1B USP22 TRUB1 ANKRD10 ELOF1 RPL8 LILRA2 RUNDC1 CMPK1 ATP2A3 LMNTD2 EZR IGF2R PLD1 PTK2B IRF8 SP100 MYO1B SPATA24 ISL2 PCNT RNF26 ANAPC16 SLC35D4 TAOK1 NASP VDAC1 HNRNPA1L2 LARS2 GNPDA1 BCL10 FNDC3B LBR SUSD3 HMGA1 PHF19 PARP15 CCDC90B ACSF3 WDR46 ZNF273 PSMA4 WDR36 HLA-DQB1 EGR3 ACTB SNAPC5 DENND1C CTBP1 RBM26 TFCP2 EIF2B1 PGPEP1 IFRD1 ARHGAP45 MFN1 MCCC2 ZNF280C HUS1 PHF2 ITPR3 HLA-DOA PNRC2 LDLR LY6E CAB39 EIF4EBP2 SEPTIN9 METTL4 TPM4 SRRM2 DDOST ARHGEF12 NETO1 ATG14 ITPR1 DBI KLF13 NAF1 BUD23 ZNF24 CREG1 BCAS4 MRPL32 LASP1 DYNLL1 FBRSL1 NR3C1 POM121C PRKCSH TRIM69 RSBN1L PIKFYVE PSAP IFITM2 PHF7 ZCCHC3 HLA-B FRMD8 PTER UEVLD KIAA0930 UBR4 TEX264 NEU3 RNF40 RNPS1 LENG1 ITSN2 CCDC34 CD82 BTBD2 POLR2D RPLP1 UGGT1 MRE11 MDM4 LY9 APOL1 CTSB HLA-C EEIG1 USF1 LHFPL3 GNL1 RRP12 AKIRIN1 MACROD2 PLEC TNRC18 RBSN ETS2 THRAP3 SSR3 SQSTM1 SCARB1 AP3S2 RAB29 CHTF18 STRBP TCN2 TFDP2 SLC12A8 CD70 SMARCA5 PPA2 ERICH5 IFI44L VOPP1 CTSC GNL3 PRRC2B ARPP19 RAD51AP1 TMEM106B METTL21A SMAD3 HEATR1 MTMR1 APOBEC3F FHIP1B HMGB1 DDX18 KLHL36 HTT PPTC7 HEG1 ERAP1 YIPF1 WDR18 PIEZO1 C11orf24 ARSB ZNF316 TET3 FRG1 POU2AF1 MON2 USP40 RNF187 CGGBP1 RAD18 SLC38A1 JUN SGPP2 NECAP2 PARP14 ETAA1 STAT6 OGA FAAP20 HLA-DQB2 CAP1 CMIP SLC25A42 USO1 METTL8 MRPS21 RANBP2 UBXN2A LUC7L ZNF621 PARK7 FAM120B ACTG1 ARMC9 ABRAXAS2 ZMIZ2 EDEM1 NEFH WNK1 ANKRD17 BPNT1 NBAS PTPN22 HLA-DQA2 ZNF266 FGD3 EIF4G1 IRAK4 DLD MARCKS NET1 SEMA4D JMJD1C GTPBP2 CLEC17A CFAP36 FLT1 BCAT1 MS4A1 MAP3K9 CHFR FAABTP RHOA CHAMP1 SELENOT MT1E STK17B RAB11FIP3 AFF1 MED20 NEIL1 PIK3C2A ZNF267 HTATIP2 ZNF717 CIAO2A DCAKD PSMB4 CD83 DCAF16 GATC LTA LYRM7 CPNE1 ICE2 USP20 GCH1 NUCB1 TRAF5 VPS35 NINJ1 METTL3 SEPTIN6 NUP210 NDE1 MREG CYC1 CCSER1 RFWD3 SERPINB9 TMED9 DNAJC24 TPCN2 ALKBH5 HERC2 TFEB KCNAB2 GRIPAP1 ST8SIA4 CDKN1A MTRR KIAA1191 TRIM56 TMEM192 EPS8 SETX HPS6 TOB2 GMPR RYBP AEN HLA-A MKNK2 ZNF44 MIS18BP1 GRK3 RAB10 HLA-DRB5 HELZ PANX1 MGRN1 VAV2 BCKDHB MX2 SH3BP2 PYCR1 KIF14 ARID3A GLO1 CD226 LEMD2 SLC25A36 RCBTB1 SMIM12 UQCRFS1 APIP ZNF668 PIM3 PPFIBP2 SLC4A7 RBM6 MAP1LC3B HLA-G CDC16 SLC12A7 AFMID H2AZ2 STT3A PIK3CD MED21 CNOT6L ZFAND5 KDM4C FNBP1 ARHGDIB RBPJ WDR37 PIP4K2A CYREN CDCP1 MCPH1 IL6R ZMIZ1 ZP3 GM2A SELENOI MAVS QSOX2 NAPG PKHD1L1 TNFRSF10B PCYOX1 EFR3A SUPT16H ZNF609 BRD2 KICS2 C2CD5 IRF4 PEX2 PRDM2 PLCG2 PIK3AP1 B4GALT4 MAP3K8 SPC24 USP36 SLAMF1 PFKP LRCH1 CCDC12 TLE3
Column: Table_8.xlsx-Dataset_S4A-Homokaryotypic_twins_pair_6

Genes (570): ADAR MCOLN2 DPP9 BCL2L13 ATP6V1E2 ATG14 CTSC ESR2 UCK2 CTSZ SLC4A7 PUDP PNN TIMM50 EIF5AL1 GGA2 DHX37 CLCN7 ABHD17A PCMTD1 PLIN3 DUSP3 FAM111A TRIM69 SLAMF1 EXOC3 CWC27 LNPEP ELF4 LDHA SRGN NIN NCOA3 BEX4 RALBP1 ITPKC CCDC125 RRAS NFKBIA MRTO4 FCER2 HYCC1 PLCG2 ADGRG1 ZFP30 PKNOX1 MIMS1 EEF1A1 ANKLE2 TMEM131 MAP7D3 TMEM154 NKIRAS2 CD164 TCERG1 CIAO2A JADE2 CENPB GPI XIAP APBA3 CTNS LIN7C ANKRD10 DIPK1A TMX4 FBXO38 RPS28 UBE2G2 ANO9 KMT5A ARMCX2 CLPB PAFAH1B2 LSS SDC3 UCHL1 OGT TMED9 CIITA PIK3CD APOL2 DENND1C CNDP2 GTPBP2 BRD2 TRMT2B TLR7 HLA-A PAFAH1B1 TAF4B CD2AP RP2 MDM4 AK3 SLC29A2 RPL10 SGPP2 CCDC50 ABTB2 PTBP3 EDA2R MRE11 ZNF329 NPRL3 DUS1L TRAK1 PSD4 METTL22 SMAD2 FYCO1 PPP1R15A GEMIN5 CCDC6 EIF2S3B PIH1D1 DCAF16 KDM4B FBXO28 TNPO1 COQ8B TLE5 ERI1 TLE3 PFKFB4 TSC22D4 NXT2 GMEB2 SLC38A1 SEC16A AMPD3 SLC2A4RG POLR3D SNU13 RPL27 DCUN1D1 C12orf43 EPB41 ZNF138 STK10 CHM ETV5 TTC27 USB1 MAP3K13 SEPTIN9 KCNN3 CLEC2D AHNAK RAB11FIP3 BCL2 GDI1 GRB2 TMED8 FAM78A GNL3 ZNF195 MRPL45 MOSPD1 BRWD1 ZNF529 GSTZ1 CNN2 CD70 MYO1G LMBRD2 NASP ABR MREG RLIM PGAM5 HSPA8 OGA VDR TMPRSS6 TBC1D25 STK35 RASGRP3 ENDOD1 GYPC CD38 MAP1LC3B2 ZNF681 ZC3H12D FAM194C NUP43 TP73 KNL1 COX7B SERPINH1 PFKP HMGA1 DENND4B MAPK8IP3 WIPF2 MAVS HACD2 H3-3B PUM1 SNAPC1 SYNRG CUL5 CLEC17A DCAKD SMARCA4 HCFC1 ITPK1 PYCR1 SAMM50 FAM120A FNBP1 CEP85L IKZF3 COG3 PARVB NDUFB4 RAB29 ZDHHC20 PGAP6 L2HGDH GPATCH4 SNX19 ZNF101 ATP11C UBE2H PRRC2A RABGGTB FAM91A1 DHX34 RCBTB1 CRKL ARID3A MYO5A LHFPL3 RAB8B SLC9D1 PTK2B GSDMB RALGAPA2 MEF2A HEG1 SMYD2 METTL25B VAV2 AAK1 VOPP1 MRPL39 ITM2A HERPUD1 DYNLL1 SLC7A1 CD79A CDV3 AKNA SSR3 TMPO THRAP3 SPTLC2 JMJD1C ESAM CENPI SLC9A7 MEPCE MROH5 GFPT1 HDGF TRAF1 TMEM161B TADA2A TBC1D2B BRWD3 HMGN1 ARPP19 PIR AURKB NBEAL2 PPP1R13L SAR1A ATP6AP1 PPP4R3B CD300A HTATIP2 RAPGEF1 TRIM44 TCFL5 MBIP ATF4 ZNF675 STAT1 USP9X PRDM4 MT-CO3 ANKRD33B QSOX2 SAT1 H2AZ2 DTX3L ZNF557 NFKB2 ASAH2 MAGED1 PRMT2IP BRMS1 NAT10 TMED3 ZNF595 PFKFB3 PREX1 DOCK11 ANKRD17 CAPN10 HLA-DMB KIF1C MAPK6 GPATCH2L DAPK1 NLRP2 KLK1 KHSRP TFB1M FCRL5 HPS4 SLC20A2 HLA-C DOCK8 ADCY3 PSME2 MYCBP2 HLA-DQB2 CFLAR NINL PTPN6 CPNE7 TDP2 ORMDL1 MSANTD4 DUSP16 DBR1 DOCK2 SURF6 ADPGK ZNF141 PTP4A3 PFAS SUCLG2 LGALS8 CENPA TBC1D28 GPBP1 SHOX2 PSME3IP1 KPNA4 PELP1 VPS41 WDR91 RAB39B GOLT1B PLD3 SWAP70 PTPN23 ALPK1 KCNAB2 ZBTB22 DNHD1 MT-ND5 LRP5 SREK1IP1 CNOT4 ZFAND5 MED12 EIF2B1 PCYOX1 NOC2L SBF1 FUS MT-ND4 TOP3A ZDHHC17 RACGAP1 ENOSF1 KDM3B ACTR2 CNBP CCDC14 NCOR2 RIT1 TMEM101 HLA-DQB1 ANXA6 UQCC1 ARAP1 CAP1 NAXE ZNF594 COX4I1 GAN TAPBP MBD3 ZHX2 CDC42SE1 GTPBP6 TRIM26 PGAP3 HADH UBE2L6 RBM3 RNASEL PEX16 PIKFYVE CTBP2 HTATSF1 PEBP1 ERAP1 ACOT9 GNS ACLY CCDC28A ICE2 HEATR1 SUGP2 RBM47 OGFOD3 SYK MS4A1 TEP1 GTF3C1 HSH2D SNX22 SMAP2 ARL10 CLDN14 RRAGC BMPR2 BST2 ATP6V1E1 AICDA PARP15 RAD52 NADSYN1 ACSL4 FAM107B SLC23A2 MTMR1 CTDP1 ZBTB38 KDM4C RRP36 RAB1A PCBD1 RPUSD4 UBXN2A TMEM216 SFXN4 ZNF160 ZNF24 MCCC1 TRIM5 FUT8 EIF4EBP2 ST6GALNAC4 BCAS4 TARS2 GJC1 KLF13 HLA-DRB5 NFRKB COQ7 GRK2 YLPM1 POM121C N4BP3 SH3BP2 HEMK1 ACTR1B ASB2 SRSF4 NDRG4 TRIR TRAM1 MYO1E RNF19A PRKX CCT5 LSP1 GOLGA6L10 HMGB1 PEX26 INTS4 ZFYVE27 RPL14 HLA-DRB1 VMP1 BCL7A PDIA4 RASSF2 NT5C3B ZNF275 C4orf33 GATAD2A NPLOC4 SLC35F5 KCTD3 PPP1R14B FLT1 HFE NSUN2 RBM26 COX17 NAA30 PGK1 DPYSL2 KLHL6 EXOSC10 MPZL1 DDX41 USP20 WWC3 MORF4L2 ZNF621 PRPS2 MIB1 SRP9 BEX2 APOOL HSP90AA1 FASTK IRF3 RHBDF2 ADGRE1 GEM NAP1L1 DCP2 NOM1 IRAK4 ITPR3 RBSN NUP50 EFR3A HYCC2 GRK3 FAABTP SPOPL MRPL32 HLA-DRA ZNF254 SYMPK ZSWIM1 CYP20A1 SFT2D1 NOP53 FBXW2 TBC1D23 SP110 ANXA5 RNF122 YIPF6 TAF1B HIVEP1 MBP TRPM7 FAM50A CHL1 CCL22 HDAC7 STT3B DDX18 NISCH SLCO5A1 RPN2 METTL2B
Column: Table_8.xlsx-Dataset_S4A-Homokaryotypic_twins_pair_7

Genes (488): ZBTB18 TRAF5 SPEN RNF19A CLNK SRP54 PIGF SLC25A37 SART3 CPNE7 HLA-DRB5 NAA40 PSAP SEPTIN6 RETREG2 AREL1 CNOT9 LSP1 CD46 MRPL44 CCDC174 ELL2 TRNT1 WNK1 FNTA GRHPR MED20 SPAG9 SPAST CPOX EML4 EIF3F PSME3IP1 FAABTP IKZF3 PTTG1IP HLA-DMB CDV3 GFOD1 SGSM2 BPNT2 SYNPO RSL1D1 ANAPC5 MKI67 ZNF28 PACSIN2 AAAS UXS1 CCDC14 EIF4G1 TMEM94 RAB11B ZFP36L1 DUSP16 EDEM1 AP4E1 ZNF717 BMF TNIP1 DENND4A NFATC4 DPP7 HNRNPA3 PGGHG CACNA1E SFI1 HLA-DQB1 NEFH SH3BP2 DOT1L CAT KIF22 GOLT1B CAP1 ATG4B RRM1 FDFT1 ATF7IP LETM1 MKNK2 CYBA VBP1 PSMB4 CBX7 SFMBT2 POGZ LRBA TIMELESS NSDHL DIP2B UFM1 HPS4 SERTAD2 PRDX3 WASHC2A FAM20B METTL13 SPPL2B ZNF432 NSMCE4A SEPTIN9 LHFPL3 PLCXD1 ORMDL1 VASP MAVS EFR3A LRCH1 UBA6 LRP5 IRF5 WDR4 ASMTL PIP4K2A CHD9 TMEM41B KPNA3 FECH TNFSF10 NAP1L1 SUGP2 RAB11FIP2 DIS3 KDM4C ENGASE DDX21 TESK2 SLC17A9 TOMM20 ABCD3 CD86 SWAP70 ZNF558 FCMR NUP160 NUP210 PRDM2 DHCR24 C11orf58 SFXN4 PRPF3 ADAMTS12 TUBGCP2 NISCH DVL1 ATG14 FRG1 VCL RPL27 ORC2 AFF4 ARL10 GFPT1 L3HYPDH METTL4 SRC FEM1B AEN RPN2 PSMD12 SHLD1 R3HCC1 DUSP2 YTHDC2 RPL27A MX1 MAP7D3 MECR PARP15 PRMT7 TBC1D10B EIF3A MT-CYB TTI2 LYRM7 DHTKD1 TCERG1 KCTD10 SENP5 HSP90AB1 HFE HLA-DQA2 RAB2B PCNX4 ARK2N NMI TVP23B ARSB AKNA TCTA LRRC14 ZWINT MMAB LCLAT1 MT-ND1 STAT1 NBPF15 MACF1 ARID3A ENTPD5 OTUD6B EHMT2 POLR2J LPCAT1 RARS1 RFLNB PDCL3 RASSF2 RRAS ADAM8 STK16 MXI1 SLC19A1 SNAPC5 MTMR1 ORAI2 ZNF138 PDLIM5 CNPPD1 SARAF TTF1 CCL22 DUSP22 TMC8 UBR1 NUP205 UHRF1 LENG1 EEF1A1 C1orf52 MREG MEN1 RNF121 HLA-DQA1 STAT3 MED16 BCAR1 IGF2BP1 HEMK1 PIP4K2B ZNF730 SP100 DUSP5 PLCG2 HLA-DRB1 TNRC18 ZNF814 CPNE1 DNAAF2 FADD NF2 LYRM2 HLA-A ELAC2 CYS1 HUS1 RFX3 DHX9 ATP11B PTPN23 PPARGC1B ZBTB43 RCBTB1 POLR1H MRTO4 HNRNPM RPS16 CUL5 WDR11 GFUS MEF2A SRSF10 PSD4 ZDBF2 CENPC ZNF765 NXF1 ZNF331 TTC9C AIRIM UBE2H DHX36 ANXA6 ACTR1B IL15RA TMEM131 SRSF4 PABPC3 SKP2 ZNF714 GLRX5 RNMT CMPK1 DFFA BLCAP ABLIM1 HLA-G PANX1 CTBP1 CASP6 PFKP EIF2B1 BRWD1 ESPNL TCTN3 FKBP5 MFSD6 NEK6 ALCAM FBXW7 MRE11 THG1L NUCB1 RPS28 PAPOLA RMI1 KIFAP3 IGF2R FBXO28 ITGA4 CD70 TMCC1 UBXN7 SPTLC2 TRIM69 GBP3 RALBP1 SRP9 HIVEP3 KCNAB2 PFKL EXOC3 ESPL1 PIKFYVE LIMD1 EIF2AK4 HNRNPH1 CD33 PLAGL2 GPRC5C ETS1 IQSEC1 MOB3A VDAC2 RNF115 PSMA8 MFN1 ACER3 YIF1B TADA2A SUN1 BRI3 SLAMF1 HADHB METTL2B FAM120A SLFN5 GSPT2 SRP14 GSDMB XRN1 PTGR2 LAMP3 EIF2AK2 CIT GLB1 ENC1 EIF2S3B PUDP ADPGK RASGRF1 NOP56 APEX1 B3GNT7 LGALS3BP ZNF275 CGGBP1 TNFRSF13C NT5C3A ARHGEF7 ILRUN ZNG1B ADNP BTNL9 ADGRE1 EEF1D ALPK1 SGTB KCNN3 AFMID MYO1G LCP1 ARHGAP26 DOK3 HMGA1 SMUG1 RESF1 FAM174C NINJ1 NBAS MOB2 CABLES2 HLA-E PARP14 HLA-DQB2 ALDH9A1 MAPK12 NAPEPLD RILPL1 PLEK NADSYN1 TAOK1 NELFB DMTF1 TMEM154 AGRN KIAA1191 NVL RNF168 HLA-DRA COTL1 CLUH MGRN1 SMS HP1BP3 CCDC125 DTX3L KLF7 HSP90AA1 EML3 RPA1 HYCC2 EPRS1 BLVRA SUCLG2 CALU SH3TC1 CLEC17A SLC39A14 TEP1 PNMA8A SUMF2 PAFAH1B1 STOML2 ST6GALNAC4 HMX3 APOOL UBC SCARB1 RPL28 MX2 SEMA4D C18orf54 IREB2 IPO7 GMPR BCL2L13 CD164 AKAP17A DOCK11 STIM1 BCAS4 RIF1 ASAH1 AP1S3 MTMR12 KNL1 ZCCHC7 CD226 PARVB ANKRD33B ETF1 WDR18 CYSLTR1 PITPNB GTPBP3 ETAA1 HMBOX1 DENND10 ST8SIA4 PPP1R11 CCND3 ZMYM5 ARPP19 UBE3B MGLL MAML1
Column: Table_8.xlsx-Dataset_S4A-Homokaryotypic_twins_pair_8

Genes (661): EPB41 PDXK AGBL3 SMC5 UPP1 ZBTB25 GPANK1 EIF4EBP2 PSMB4 TMEM192 NXT2 STK24 FKBP5 MTRR THAP7 SF3A3 GNPAT CR2 ENPP4 CEP85 ERCC4 KDSR CTSC FLVCR1 IFI44L ITGA4 ZBTB17 E4F1 GNAS ST6GALNAC4 CCSER1 ZBTB22 ASIP BRD1 CNN2 ARAP2 ADAR SPTAN1 MRPL52 SP100 POLR1B MAN2C1 METTL4 OXA1L GBE1 DRC4 ELF1 TICRR RBM33 MCM3AP SQSTM1 TNFSF10 ITPR3 SLC37A1 MEAK7 TMED5 AARS1 CNTROB SEPTIN11 TTC9 SNX11 MLEC ANKS1A MCM5 RPL14 MRPL45 UBE3B CCL22 KLHL24 FNBP4 IVD MEF2A GLRX5 SLC25A43 EEIG1 UBN1 HNRNPM USP48 ARMC9 KLC1 PSMB7 RFC1 CDK10 SRP9 MTMR1 N4BP3 STK16 APIP CCL28 LARP1B ANGEL1 STAT1 MANBA PRKCD AEN NUMB ILF3 TMEM156 ZNF724 TMED9 MIEF1 NT5DC3 SASH3 IFRD1 RCHY1 YBX3 STEEP1 HLA-DQB2 NLRP2 MRPS21 LAP3 ZC3H7B COTL1 HLA-DRA DGKD TRAF1 KIF22 HLA-G SREBF2 DHCR24 IL6R UBE2T ARHGAP45 MKI67 PER3 SGPL1 SIRT7 TSPAN15 MYO9B CFAP36 ORC2 CCT6A H2AZ2 LHPP LARS2 ZBTB21 COQ4 ZNF714 RAD18 PLEK PARP9 PARVB FCER2 NLRC5 DUSP5 GPN2 LSP1 CHTF18 INCENP CMPK1 TASOR2 EIF2S3B YTHDC2 FNBP1 WWP2 NCAPD2 EVI5L PEX26 CSRNP1 HSP90AA1 ZBTB35 DENND10 SNAPC3 ZBTB32 ARID3A EARS2 GYG1 GAS2 RABL6 RAI1 PLK4 CDKAL1 SLC37A2 AP5B1 FLYWCH2 PRKD3 SFT2D1 SSR3 AP3S2 STK32C CCDC6 FBH1 ALKBH5 C3orf38 DOCK2 SEPTIN6 ZNF814 METTL22 SFMBT2 ZNF41 HNRNPA0 KAT7 SUPT16H SLC20A2 ANO6 DDOST IQCB1 PLEKHG2 ZNF138 GEMIN5 DPP8 ADPGK DGKI DDX21 EIF2S3 BANK1 C17orf100 TRIM33 AEBP1 ATP11A CCHCR1 EFCAB14 HLA-DQB1 RBSN ATP5MC3 IRAK4 MED28 HELB SLAMF1 KCTD17 TMOD3 ZNF430 FAABTP DTX3L PPARGC1B RANBP2 DNAJB6 SFI1 VPS41 AMPD3 CNOT3 GPN1 NUB1 CDKN1A FAM89A ANKRD44 DYNLL1 DNAAF5 KIF11 CD83 TUBGCP6 RABGAP1 RRAGC XPO4 GSDMB ABHD17B PDGFA SRGN CLIC4 FAM204A SUMF2 SWAP70 HAPSTR1 RNF40 LYSMD3 COPE CBLN3 NAP1L1 SCARB1 TESPA1 RPAP1 LRCH1 VPS53 TGOLN2 FNTA SNX25 SORL1 EVL ABI1 STK17B NONO NSUN2 MMUT RABGGTA PIEZO1 FUT8 PTRH2 PPT1 SP110 USP49 MYO1G AKNA TLR7 PSME3IP1 ZNF75D SRRM2 PPIE EFR3A HLA-DQA2 PRXL2A S100PBP RXRA AP2A2 CD53 MIA2 METTL2B IRAK1 ANO9 XRCC2 MS4A1 LETMD1 HSH2D PSTPIP2 CXorf38 DMTF1 PARP12 ADCY3 MRPL13 PIGX FOXRED2 PDPK1 RPUSD4 SRSF4 THRAP3 CCDC88B VPS9D1 CEPT1 POP5 MAD2L1 CGGBP1 PLCG2 EML4 NUDT18 C21orf58 IRF2BP2 UBE2G2 CCND3 ATF4 RMND5A AZIN1 CEP97 TRERF1 TMEM165 CD82 MYEF2 MRPS10 USP20 TCERG1 PSMG4 CTSB FAM114A2 CKB MTHFSD NCALD JMJD1C PRRC2A PRMT2IP SEPTIN9 TRIM69 GOLT1B ZFYVE19 SLC25A5 SPI1 MRE11 P2RY8 POLR3E ACTR2 SELENOI MRPL14 LILRB1 HDGF MIS18BP1 HYCC1 IRF5 PARP15 FOXP4 HLA-DOA HIF1AN DNMT1 CR1 ZNF92 MYO6 CTBP2 PTER PABPC1L RMDN1 HMGA1 LRP5 PRKX SLCO5A1 RBP5 BTN2A1 GTF3C4 NCOR2 STRBP RPAIN LANCL2 EHD1 VPS8 TACSTD2 CHLSN CISD3 TYMP SLC35D4 MFF SYTL3 PHF19 HLA-A USP15 F13A1 RBPJ PILRA CAMK1D TBC1D1 CAPZA1 SPRYD7 MOSPD1 SPG21 CHID1 CAND1 LSG1 HLA-DRB1 SLC38A1 LCLAT1 MAPK8IP3 NOL9 TMEM131 MAX SEC31B SPTLC2 UBE2O ARL6IP5 RNF113A CEP131 ZNF496 FRA10AC1 KCNN3 OPA3 EIF2AK2 WAPL PPIF CYP1B1 FAM20B PIKFYVE MT-ATP6 LPIN2 GSE1 SLC12A6 NLE1 WDR4 ANKRD10 MED20 GPATCH2L CDCA4 ASPSCR1 HSD17B4 NEFH PSMA7 USP38 PAFAH1B2 ZNF264 SSBP2 HPS4 HMGB1 SAR1A NEDD1 VAC14 PSME2 CCDC9 NSRP1 GALNT18 TSC1 ZNF267 PDIA6 DTL TAPBP TMOD2 ALDH1B1 IRF4 TMEM161A RETREG2 SLC30A9 TMEM170B CNNM2 UBR4 GCN1 SLC15A4 OTULIN SNAPC5 RANGAP1 ANKH UBE3C PSMB1 HLA-DQA1 DHX37 PYROXD1 ARHGAP31 MMADHC ACD MAVS HLA-B SART3 USP12 CNDP2 FAM111A MGLL TLN1 C19orf12 MRFAP1L1 CARS2 LGMN GABPB1 TOR3A ITPA GBP3 ALG10B ACAP2 NPIPB4 G6PD RERE GLUL IDH1 PUDP SNX22 HPS1 SUPT5H MZT1 INPP5D SENP6 POM121 BARD1 ATP8A1 LIN7C SLCO4A1 CD38 SPRED2 OGDHL PRDM2 RFWD3 DDX55 SLC9A1 PEX16 LYRM7 MRPL32 ABHD2 TMSB4X COA5 FBXW2 PKN2 RYBP CTSZ RAB2B GDPD5 HMGN1 MACROD2 SRP14 GPBP1L1 PSMB3 GXYLT1 TMEM63A PHF11 LRRC3 TM9SF3 NCKIPSD FZD3 RPN2 TMEM154 KBTBD8 TNPO3 BCOR PGS1 SERBP1 IRAG2 NIBAN3 NASP TAF1B NGDN GAPVD1 SH3PXD2A NDUFA5 UBR7 HSPA1A TDP2 ZC3H12D NET1 TNRC6B SLC7A1 TOMM70 NDST1 CD274 ABCC4 C5orf22 RAB29 NIPSNAP3A KIAA0040 EDEM1 HMGXB4 TMEM41B LAMC1 WDSUB1 MARCHF7 BCAT1 MAPK8 NSMAF MSL3 GBP4 SNAPC1 HLA-DRB5 LMNB2 ZFC3H1 NARS1 GLG1 PIH1D1 DDX31 ADAM15 PKHD1L1 CCDC198 AFF1 SKIL CTBP1 DDX41 SRD5A1 ATP11C XRN1 SETX NR3C1 GNPDA2 ATG4B CLUH UBXN7 TRPV2 JRK INF2 SUMF1 ZNF813 RNASET2 BCL2 ZNF436 LRRK1 MICAL1 MACF1 SCD NUP88 ZBTB33 CENATAC ZCCHC7 SDCCAG8 ZMAT3 HUWE1 ZNF529 ZBTB40 HLA-C APOL1 HMX3 GPCPD1 STK35 FTL SLC7A7 FOCAD CHPF VIRMA CPNE7 PRRC2C PIM2 CDT1 AGRN STK4 COLGALT1 USP4 PGAM5 DYNC2I2
Column: Table_8.xlsx-Dataset_S4A-Homokaryotypic_twins_pair_9

Genes (13): MT-ATP6 MT-CYB MT-CO2 MT-ND4 MT-CO1 MT-ND5 MT-ND3 MT-ND4L MT-ND1 MT-ND6 MT-ND2 MT-ATP8 MT-CO3
Column: Table_4.xlsx-Table_S4-gene_consensus
Caption: demonstrated by the presence of 237 eSNVs (median number of 25 eSNVs per dataset, **Table S4**)  Evidence for allele-specific expression form of mitochondrial microheteroplasmy in MZ twin pairs  Click here for additional data file

Genes (64): PGK1 IDS PRPS2 EDA2R RP2 SLC9A6 GRIPAP1 NSDHL IGSF1 ZDHHC9 PDK3 BRWD3 CENPI SAT1 ZNF41 BEX4 CAPN6 PIM2 GSPT2 PIR MAP7D3 ZNF275 PGRMC1 ACOT9 GDI1 SMS ITM2A UBL4A SLC9A7 MOSPD1 ATP6AP1 POLA1 ATP11C MED12 RAB39B MTMR1 HTATSF1 RLIM BTK XIAP YIPF6 FAM50A TRMT2B ARMCX2 WDR44 CYSLTR1 PLXNB3 FANCB RBM3 RPL10 ATRX RPS6KA3 MAGED1 TBC1D25 PCDH11X TLR7 ELF4 HDAC8 ZIC3 MECP2 BEX2 ACSL4 TAB3 VBP1
Column: Table_3.xlsx-Table_S3-gene_consensus
Caption: 205 known or candidate imprinted genes ( Dataset S3 ), 12 X-linked genes ( **Table S3**)  ASE disparities in X-linked genes subject to XCI between MZ twins  Click here for additional data file

Genes (99): CYP1B1 HDGF ZNF286A MRFAP1 KDM5B CD44 ACD TRPT1 LARS1 UBE2H PON2 NRF1 ATF1 GATA3 IGF2R GOSR1 BCAS2 MED1 KBTBD3 HOXB3 LILRB4 PEG10 SLC67A1 ZNF215 MRPS9 CDH18 FGFRL1 ZFP36L2 IMPACT NOPCHAP1 UTS2 CASD1 ZFAT PLAGL1 HOXB2 DDX11 FASTK PFN1 NAP1L4 ZNF331 GFI1 HLA-F TNPO1 BRD2 COPG2 COL9A3 CHMP2A MAP3K10 HSPA1L PEBP1 NAP1L1 ZBTB22 GNAS RB1 DVL1 SPDYE3 NLRP2 SPMAP2L TOMM40 VARS2 EPS15 SLC4A2 PHPT1 NFKBIL1 TAPBP LIMK1 TSSC4 NUDT22 IMPDH1 ZNF264 FER P4HA1 CREBBP ATAD3B HSPA1A GSTM4 PAOX SDHD LGALS3 MAP2K7 SEC63 ATF4 MBIP ORMDL1 DR1 TP73 CD81 HLA-A NAA60 KHSRP BLCAP NDUFS3 DNMT1 SMG5 PEX10 MRPL13 PBX2 PRIM2 MYL12A
Column: Table_12.xlsx-S12_Homokaryotypic_MZT_pair8-Imprinted_gene
Caption: genes exhibited multiple monoallelically eSNVs with no biallelically expressed sites ( Datasets S3 , S6–**S14**)  Click here for additional data file

Genes (100): LGALS3 SLC4A2 SEC22B GNAS NUDT22 PLAGL1 CD44 ZFP36L2 DR1 ZNF215 COPG2 NLRP2 GSTM4 EPS15 SLC67A1 ZNF286A KBTBD3 TNPO1 UBE2H PEG10 MAP3K10 DNMT1 IGF2R RBP5 KCNQ5 OXR1 VARS2 LILRB4 TAPBP IMPACT MBIP DVL1 CREBBP MAP2K7 RPL22 ZNF331 KHSRP PAOX FASTK MRFAP1 IMPDH1 SPDYE3 ZFAT SNRPN LIMK1 CDC26 PLEKHA1 ACD ZBTB22 BRD2 MRPL13 HLA-F RAD17 TRPT1 ATF1 ORMDL1 ATAD3B PEBP1 CYP1B1 DAZAP2 CPA4 KDM5B HOXB2 TP73 NDUFS3 NAA60 TIGD1 MED1 ZNF264 FER CASD1 HSPA1A GATA3 NAP1L4 HOXC4 SPMAP2L HDGF SEC63 TOMM40 NRF1 NFKBIL1 HOXB3 SPON2 NOPCHAP1 PHPT1 NAP1L1 GOSR1 ERCC2 ATF4 ZDBF2 SDHD BLCAP TSSC4 PFN1 PEX10 MRPS9 PON2 FGFRL1 HLA-A DDX11
Column: Table_12.xlsx-S13_Homokaryotypic_MZT_pair9-Imprinted_gene
Caption: genes exhibited multiple monoallelically eSNVs with no biallelically expressed sites ( Datasets S3 , S6–**S14**)  Click here for additional data file

Genes (98): PBX2 KCNQ5 SPON2 MBIP PAOX ZNF264 ATP10A KHSRP CPA4 DNMT1 MAP2K7 PHPT1 VARS2 EPS15 RAD17 HOXB2 MRFAP1 MAP3K10 LARS1 PEX10 TAPBP SEC22B ZBTB22 ZNF215 FER ATF1 GNAS ZFAT HDGF IMPDH1 NUDT22 TSSC4 NDUFS3 NOPCHAP1 DR1 TP73 SLC4A2 PLEKHA1 GOSR1 RBP5 FGFRL1 LGALS3 ATF4 ZNF331 SEC63 BLCAP HLA-F MRPL13 LIMK1 ACD TOMM40 DDX11 PFN1 RAB1B PLAGL1 NAA60 CDH18 UBE2H IMPACT NLRP2 TIGD1 SPDYE3 FASTK OXR1 NAP1L1 NAP1L4 COPG2 MYL12A ZNF286A BRD2 HSPA1A ORMDL1 ATAD3B TNPO1 NRF1 SDHD RPL22 CD44 MRPS9 GFI1 KDM5B CYP1B1 PEG10 GSTM4 SMG5 DVL1 FUCA1 HOXC4 TRPT1 PRIM2 BCAS2 PEBP1 CASD1 NFKBIL1 SPMAP2L HLA-A IGF2R RB1
Column: Table_12.xlsx-S14_Homokaryotypic_MZT_pair10-Imprinted_gene
Caption: genes exhibited multiple monoallelically eSNVs with no biallelically expressed sites ( Datasets S3 , S6–**S14**)  Click here for additional data file

Genes (185): SOX9 ZNF331 LDB1 CD44 MYL12A PHPT1 PEBP1 MBIP FER CMKLR2 TMEM52 HOXA11 TOMM40 ZC3H12C HDGF IMPDH1 SIX5 RAD17 IGF2R SOX8 CD81 CLDN4 KCNQ5 APBA1 NDUFS3 CALM2 ZNF225 OSBPL5 DGCR6 GABRA5 FOXF1 CPA4 VAX2 TAPBP UBE2H GATM MAGI2 AGPAT1 PAOX HLA-F CNGB3 ARF1 FASTK ZBTB22 DVL1 GNG11 BLCAP ERAP2 GNGT1 ORMDL1 NLRP2 NDN SPMAP2L CSF2 RBP5 KHSRP NAA60 B4GALNT4 ZNF229 FGFRL1 NRF1 DLK1 SMG5 TNPO1 CSTF3 ATP10A PDK4 LGALS3 MUC1 GOSR1 KDM5B SLC67A1 ATF1 SEC22B DNMT1 ZNF264 GLI3 NOMO2 MAP2K7 BRD2 FUCA1 HLA-A GLRB ATF4 ERCC2 GATA3 NOPCHAP1 LIN28B HOXB2 CST1 EGFL7 PRELID1 PLEKHA1 ZIC1 RPL22 NTM FMN2 OSBPL1A VARS2 GNAS PEX10 CDK4 ELMOD1 BET1 LY6G5B PRIM2 NAP1L4 MRPS9 SPDYE3 L3MBTL1 ATAD3B COXFA4 RB1 TIGD1 ZNF286A TAP2 IGF2 NUDT22 EPS15 LARS1 ZNF215 TIMP2 ZFP36L2 SALL1 BCAS2 PFN1 PKP3 ASAP2 CDH18 RDH11 DAZAP2 IMPACT CHMP2A PPP1R9A TSSC4 ANO1 HSPA1A GSTM4 PURG HES1 CDC26 ADAM33 SDHD HOXA4 TRPT1 GRB10 UTS2 MEIS2 NFKBIL1 PEG10 GRIK4 GABRB3 PBX2 GLIS3 HSPA1L ZDBF2 MED1 CYP1B1 CREBBP PTPN14 MRPL13 ARL6IP4 SLC4A2 MT2A CHST8 SMOC1 SLC38A4 COBL IFITM1 MEST SVOPL COL1A2 SPON2 MAP3K10 OXR1 DDX11 DR1 SEC63 ZFAT MACROD1 NAP1L1 OBSCN ADAMTS16 MRFAP1 COL9A3
Column: Table_7.xlsx-Dataset_S3-Imprinted_genes
Caption: biallelic in fibroblasts and 3,295 (6%) such sites in iPSC ( Figure 2A , **Dataset S3**)  ASE concordant and discordant sites identified in heterokaryotypic MZ twins assayed in fibroblasts and induced pluripotent stem cells (iPSC) derived from the co-twins discordant for trisomy 21 and maternal recombination at 21q  Click here for additional data file

Genes (6): CDK13 SUMF2 NEIL1 MED21 COG3 ZNF714
Column: Table_14.xlsx-Editing_effect_analyze_for_MZT1-Gene_consensus
Caption: sites created stop codons, but nine sites are predicted to cause non-synonymous mutations ( **Dataset S16**)  Summary of A-to-I(G) RNA-editing sites resulting in synonymous and non-synonymous substitutions in the ten twin pairs set  Click here for additional data file

Genes (6): SUMF2 DHDDS PUS1 CDK13 MED21 ZNF714
Column: Table_14.xlsx-Editing_effect_analyze_for_MZT3-Gene_consensus

Genes (5): SUMF2 COG3 NEIL1 TOP6BL MED21
Column: Table_14.xlsx-Editing_effect_analyze_for_MZT9-Gene_consensus

Genes (29): CLN5 PSD3 AKAP12 POMT1 AEN GLG1 SLC4A8 SNX29 RASAL2 ATG4B LEMD2 CSPG4 ANKRD11 NUP50 B3GLCT SERPINH1 TRAK1 DNAJC10 NT5DC3 ABHD17A WDFY1 TOM1L2 ESPNL SURF6 GLI2 MTCH1 FBXL3 CCAR2 LSM7
Column: Table_13.xlsx-GTEx_analysis_for_MZT1_Fib-gene_name
Caption: secondary data from the GTEx project validated their monoallelic expression in multiple tissues ( **Dataset S15**)  Cross-reference of ASE sites from the ten monozygotic twin pairs with allele expression profiles from secondary data of the GTEx project in multiple tissues  Click here for additional data file

Genes (11): ZNF681 SPINK5 VWDE IFNLR1 ENTREP2 ZNF677 GRIP1 SIRPB1 HEMK2 SYT13 XYLT1
Column: Table_13.xlsx-GTEx_analysis_for_MZT1_iPSC-gene_name

Genes (11): AGRN ZXDC DDX39B SYS1 HEATR1 CGGBP1 PCNX4 PIKFYVE RIF1 ATG4B SLC5A6
Column: Table_13.xlsx-GTEx_analysis_for_MZT2-gene_name

Genes (26): HLA-DQB1 RAC2 VARS2 SLC35B4 PIKFYVE TCF19 RBM23 PCM1 LINS1 CD53 KIAA0040 MLEC ASAH1 ZNF697 UBR4 EYA4 RBM38 SKA3 PCNX4 MAN2B2 AKAP13 SLC5A6 MBTPS1 ISCU ALPK2 LDLRAP1
Column: Table_13.xlsx-GTEx_analysis_for_MZT3-gene_name

Genes (15): ST6GALNAC4 ALPK2 RETREG2 ABCD4 FLVCR1 ABLIM1 SYS1 USP36 INPP5E SMCR8 RAB29 ASPM ATF6 CDC42BPA ZFTRAF1
Column: Table_13.xlsx-GTEx_analysis_for_MZT4-gene_name

Genes (8): KIAA0040 PCNX4 CGGBP1 RIF1 CD53 RETREG2 ETV6 LINS1
Column: Table_13.xlsx-GTEx_analysis_for_MZT5-gene_name

Genes (9): PCNX4 DNAJC10 ZFTRAF1 GALC ATF6 TMEM106B PRRC2B ZXDC RBM26
Column: Table_13.xlsx-GTEx_analysis_for_MZT6-gene_name

Genes (11): PHF11 NADSYN1 GTF3C4 TCF19 CCHCR1 ACSF3 IFI44 ATG4B RESF1 ABLIM1 PIKFYVE
Column: Table_13.xlsx-GTEx_analysis_for_MZT7-gene_name

Genes (13): SNAPC4 ACSF3 IFI44 SREK1IP1 ALPK2 ACCS MYSM1 PIKFYVE COX4I1 INPP5E PPP1R15A HEATR1 EHMT1
Column: Table_13.xlsx-GTEx_analysis_for_MZT8-gene_name

Paper: PMC6887657 (part 2 of 3)
